Paper: PMC6946813 (part 1 of 2)
Gene lists read by software from the paper's tables and supplementary files (Rummagene). Names were converted to human gene symbols, whatever the organism studied; row order is not kept.

Column: 41467_2019_13842_MOESM3_ESM.xlsx-Sheet1-Supplementary_Table_1
Caption: gene expression datasets from TCGA for CRC and normal colon epithelial cells. Among the 4**1**  Supplementary Data 1
Genes (1106): A2M, A4GALT, ABCA1, ABCA6, ABCA8, ABCA9, ABI3BP, ACKR1, ACSS3, ACTA2, ACTC1, ACTG2, ADA2, ADAM12, ADAM23, ADAM33, ADAMTS1, ADAMTS12, ADAMTS16, ADAMTS18, ADAMTS2, ADAMTS3, ADAMTS4, ADAMTS5, ADAMTS6, ADAMTSL1, ADAMTSL3, ADCY1, ADCY2, ADCY5, ADCYAP1, ADD2, ADGRA2, ADGRB3, ADGRD1, ADGRF5, ADGRL2, ADGRL4, ADIPOQ, AEBP1, AFAP1L1, AFF3, AGTR1, AKAP12, AKAP6, AKT3, ALDH1A3, ALDH1L2, ALPK2, AMOTL1, AMPH, ANGPT1, ANGPTL1, ANGPTL2, ANGPTL7, ANK2, ANKRD35, ANKRD6, ANO5, ANOS1, ANTXR1, AOC3, AOX1, APBB1, APCDD1L, APOD, AQP9, AR, ARHGAP20, ARHGAP23, ARHGAP28, ARHGAP6, ARHGEF15, ARHGEF17, ARHGEF25, ARHGEF6, ARK2C, ARL10, ARMCX1, ARMCX2, ARMH4, ARSI, ASPN, ATP10A, ATP1A2, ATP1B2, ATP2B4, ATP6V1G2, ATP8B2, ATRNL1, AVPR1A, B4GALNT1, BAALC, BACH2, BASP1, BCAT1, BCHE, BCL6B, BEND5, BEND6, BEX4, BGN, BHLHE22, BHMT2, BICC1, BMERB1, BMP3, BMPR1B, BNC2, BOC, C14orf132, C1QTNF3, C1QTNF7, C1R, C1S, C3, C6orf15, C7, C8orf48, CACNA1H, CACNA2D1, CADM1, CADM3, CALB2, CALCRL, CALD1, CALHM5, CAP2, CARTPT, CASQ2, CAV1, CAVIN1, CAVIN2, CBX6, CCBE1, CCDC136, CCDC184, CCDC8, CCDC80, CCDC85A, CCDC89, CCIN, CCL14, CCL18, CCL19, CCL2, CCL21, CCN1, CCN2, CCN4, CCN5, CCR8, CD163, CD22, CD248, CD34, CD36, CD84, CD93, CDH11, CDH19, CDH2, CDH5, CDK14, CDKL5, CDO1, CERCAM, CES1, CFH, CGNL1, CHGB, CHIT1, CHL1, CHRD, CHRDL1, CHRDL2, CHRM2, CHRNA3, CHST10, CHST3, CHSY3, CILP, CILP2, CLDN11, CLEC1A, CLEC4E, CLEC5A, CLIC6, CLIP3, CLIP4, CLMP, CLSTN2, CLU, CMKLR2, CMTM3, CMYA5, CNGA3, CNIH3, CNN1, CNNM1, CNR1, CNTN1, CNTN2, CNTN4, CNTNAP1, COL10A1, COL11A1, COL12A1, COL13A1, COL14A1, COL15A1, COL16A1, COL18A1, COL1A1, COL1A2, COL22A1, COL24A1, COL3A1, COL4A1, COL4A2, COL4A4, COL5A1, COL5A2, COL6A1, COL6A2, COL6A3, COL8A1, COL8A2, COLEC12, COMP, COPZ2, CORIN, CORO2B, CPAMD8, CPE, CPED1, CPXM2, CPZ, CR1, CRABP2, CRISPLD1, CRISPLD2, CRTAC1, CRYAB, CSDC2, CSF2RB, CSMD2, CSPG4, CST1, CTHRC1, CTSK, CXCL12, CYBRD1, CYP1B1, CYP27C1, CYP7B1, CYRIA, CYS1, CYYR1, DAAM2, DACT1, DACT3, DCHS1, DCHS2, DCLK1, DCN, DCSTAMP, DDIT4L, DDR2, DEMA1, DENND5A, DES, DGKI, DIO2, DIPK2B, DIRAS1, DKK2, DKK3, DLC1, DLG2, DLX5, DNAAF9, DNAJB5, DOCK10, DOCK2, DOK5, DOK6, DPP6, DPT, DPYSL3, DRC11, DSC3, DSEL, DTNA, DUSP26, DYNC1I1, DYNC2H1, DYNLT5, DYSF, DZIP1, EBF1, EBF2, EBF3, ECM2, ECRG4, EDA2R, EDIL3, EDNRA, EFEMP1, EFHD1, EFNB3, EFS, EGR2, EHD2, ELAVL4, ELN, ELOVL2, ELOVL4, EMB, EMCN, EMILIN1, EML1, ENOX1, ENPP2, EPHA3, EPHA7, EPYC, ERG, ESR1, EVC, EVC2, F13A1, FABP4, FAM107A, FAM110B, FAM124A, FAM124B, FAM13C, FAM163A, FAM171B, FAM180A, FAM184A, FAM43B, FAP, FAT3, FAT4, FAXC, FAXDC2, FBLN1, FBLN2, FBLN5, FBN1, FBXL22, FBXL7, FBXO17, FBXO27, FCRLA, FDCSP, FERMT2, FEZ1, FGD5, FGF1, FGF14, FGF2, FGF5, FGF7, FGFR1, FHL1, FHL5, FIBIN, FIGN, FIGNL2, FILIP1, FILIP1L, FLG, FLI1, FLNA, FLNC, FLRT2, FLT4, FMN2, FMO1, FMO2, FN1, FNDC1, FNDC4, FOXC2, FOXP2, FRMD6, FST, FSTL1, FXYD6, GABRB3, GALNT13, GALNT15, GALNT16, GAP43, GAPT, GAS1, GAS7, GASK1A, GASK1B, GDF5, GDF6, GEM, GFAP, GFPT2, GFRA1, GGT5, GGTA1, GHR, GIMAP8, GIPC3, GJA1, GJA5, GJC1, GLI1, GLI2, GLI3, GLIS2, GLRB, GLT8D2, GNAL, GNAO1, GNB4, GNG11, GPC6, GPIHBP1, GPM6A, GPM6B, GPNMB, GPR176, GPR68, GPRASP1, GREM1, GREM2, GRIK5, GRIN2A, GRP, GSDME, GUCY1A1, GUCY1B1, GULP1, HACD4, HAND1, HAND2, HDAC9, HDGFL3, HECW1, HEG1, HEYL, HGF, HHIP, HHIPL1, HMCN1, HOPX, HOXD10, HRH2, HS3ST2, HSD11B1, HSD17B14, HSD17B6, HSPB2, HSPB6, HSPB7, HSPB8, HTR2A, HTR2B, HTRA1, HTRA3, HYCC1, IGF1, IGFBP5, IGLON5, IGSF10, IL1R1, IL7R, INA, INHBA, INSYN1, INSYN2B, IQSEC3, IRAG1, ISLR, ISLR2, ISM1, ITGA11, ITGA4, ITGA5, ITGA7, ITGAM, ITGB3, ITGBL1, ITIH5, ITPR1, JAKMIP2, JAM2, JAM3, JAZF1, JCAD, JHY, JPH2, JPH3, JPH4, KANK2, KANK4, KCNB1, KCND2, KCNE4, KCNJ15, KCNJ5, KCNK2, KCNK3, KCNMA1, KCNMB1, KCNQ5, KCNT2, KDR, KERA, KIAA0408, KIAA1755, KIF1A, KIF26B, KIF5A, KIF5C, KIRREL1, KL, KLF12, KLF8, KLHL30, KLHL38, KLHL4, KLHL5, KRABD3, L1CAM, LAMA2, LAMA4, LAMP5, LAYN, LCA5, LDB2, LDB3, LEP, LGI2, LHFPL6, LIFR, LILRB4, LIMS2, LMO3, LMOD1, LOC728392, LONRF2, LOX, LOXL4, LPL, LRCH2, LRFN5, LRRC15, LRRC17, LRRC32, LRRC4C, LRRC55, LRRK2, LRRN2, LRRN3, LRRTM2, LSAMP, LTBP1, LTBP2, LUM, LURAP1, LY96, LYNX1, LYVE1, LZTS1, MAB21L1, MAB21L2, MAF, MAFB, MAGEE1, MAGEL2, MAMDC2, MAN1C1, MAP1A, MAP1B, MAP2, MAP6, MAP9, MAPK4, MAPT, MARCO, MASP1, MATN3, MCAM, MCC, MDGA1, MEDAG, MEF2C, MEIS1, MEIS3, MEOX1, MEOX2, MFAP4, MFAP5, MGP, MICU3, MITF, MLLT11, MMP11, MMP13, MMP16, MMP2, MMP8, MMP9, MMRN1, MMRN2, MN1, MNDA, MOXD1, MPDZ, MPPED2, MRAS, MRC2, MRGPRF, MS4A1, MS4A2, MSC, MSR1, MSRB3, MTCL3, MXRA5, MXRA7, MXRA8, MYCT1, MYH10, MYH11, MYL9, MYLK, MYO5A, MYOC, MYOCD, MYOM1, MYOZ3, NALCN, NALF1, NAP1L2, NAP1L3, NAV1, NAV3, NBEA, NCAM1, NCAM2, NDN, NDRG4, NECAB1, NEFH, NEFL, NEFM, NEGR1, NEXMIF, NEXN, NFASC, NFATC2, NGFR, NHSL2, NIBAN1, NID1, NID2, NKAPL, NKX3-2, NLGN1, NLGN4X, NMNAT2, NNAT, NNMT, NOS1, NOTCH3, NOVA1, NOX4, NPAS3, NPR3, NPTX1, NPTXR, NR3C1, NR4A3, NRK, NRP2, NRXN1, NRXN2, NSG2, NTM, NTN1, NTRK3, NUAK1, NUDT10, NUDT11, NXN, NXPH3, OBSL1, OGN, OLFML1, OLFML2B, OLR1, OMD, OR51E2, OSMR, P2RX7, P2RY14, P4HA3, PABPC4L, PABPC5, PALM, PALM2AKAP2, PALMD, PAPLN, PAPPA, PCBP3, PCDH10, PCDH12, PCDH17, PCDH7, PCDH9, PCDHA10, PCDHA3, PCDHA6, PCDHGA12, PCDHGA4, PCDHGA7, PCDHGA9, PCDHGB4, PCDHGB5, PCDHGB6, PCDHGB7, PCDHGC3, PCDHGC5, PCOLCE2, PCP4L1, PCSK2, PCYT1B, PDE1A, PDE1B, PDE2A, PDE3A, PDE7B, PDGFC, PDGFRA, PDGFRB, PDGFRL, PDLIM3, PDZD2, PDZD4, PDZRN4, PEG10, PEG3, PENK, PGM5, PGR, PHLDB2, PHOX2B, PHYHIP, PI15, PI16, PIANP, PIEZO2, PIRT, PKD2, PKIA, PKNOX2, PLA1A, PLA2G4C, PLA2G5, PLCL1, PLCXD3, PLEKHH2, PLIN4, PLN, PLP1, PLPP4, PLPPR4, PLXDC2, PLXNA4, PLXNC1, PNMA6A, PNMA8A, PNMA8B, PODN, POPDC1, POPDC2, POSTN, PPFIA2, PPP1R1A, PPP1R3C, PPP2R2B, PRDM6, PRELP, PREX2, PRG4, PRICKLE1, PRICKLE2, PRIMA1, PRKAA2, PRKD1, PRKG1, PRND, PRPH2, PRRX1, PRTG, PSD, PTCHD1, PTGER3, PTGFR, PTGIS, PTHLH, PTN, PTPRM, PTPRN, PTPRT, PTPRZ1, PWWP3B, PXDN, PYGM, PYGO1, QKI, RAB31, RAI14, RAI2, RARB, RASSF2, RASSF8, RASSF9, RBM20, RBMS1, RBP7, RBPMS2, RCAN2, RDX, RECK, REEP2, RELN, RERG, RFTN1, RFTN2, RGL1, RGMA, RGS4, RGS5, RGS7BP, RHOJ, RIC3, RIMKLB, RIMS1, RIPOR2, RNF112, RNF150, RNF180, ROBO1, ROR2, RORA, RPRM, RSPO1, RSPO3, RTL5, RTN1, RUNX1T1, RYR2, S1PR1, S1PR3, SALL2, SCARA3, SCG2, SCHIP1, SCN11A, SCN1B, SCN2B, SCN3B, SCN4B, SCN7A, SCN9A, SCRG1, SCUBE2, SCUBE3, SDC2, SDK1, SELE, SELP, SEMA3D, SEMA3G, SERPINE1, SERPINF1, SERPING1, SETBP1, SFMBT2, SFRP1, SFRP2, SFRP4, SGCA, SGCD, SGCE, SGIP1, SHC4, SHE, SHISA3, SHISAL1, SIRPB2, SLC1A3, SLC22A17, SLC24A3, SLC2A3, SLC6A17, SLC7A14, SLC8A1, SLFN12, SLIT2, SLIT3, SLITRK3, SLITRK4, SMARCA1, SMYD1, SNAI2, SNAP25, SNAP91, SNCA, SNED1, SNURF, SORBS1, SORCS1, SORCS2, SOX10, SOX11, SOX5, SOX7, SPARC, SPARCL1, SPART, SPEG, SPESP1, SPOCK1, SPP1, SPSB4, SRPX, SRRM3, SRSF12, SSC5D, SSPN, ST6GAL2, ST6GALNAC5, ST8SIA1, ST8SIA2, STMN2, STON1, STOX2, STUM, SULF1, SUSD5, SV2A, SV2B, SVEP1, SYNC, SYNDIG1, SYNE1, SYNGR1, SYNM, SYNPO2, SYPL2, SYT11, SYT4, TAC1, TACR1, TACR2, TAGLN, TAGLN3, TAL1, TBX18, TCEAL2, TCEAL5, TCEAL7, TCF4, TCHH, TEK, TENM1, TENM2, TENM4, TFEC, TGFB2, TGFB3, THBS1, THBS2, THBS4, THRB, THSD7A, THSD7B, THY1, TIE1, TIMP2, TIMP3, TLL1, TLR7, TM6SF1, TMEM100, TMEM108, TMEM119, TMEM130, TMEM169, TMEM200B, TMEM200C, TMEM255A, TMEM35A, TMEM47, TMEM52B, TMEM59L, TMOD2, TMTC1, TNC, TNFAIP6, TNFSF4, TNFSF8, TNN, TNS1, TNXB, TPM2, TPST1, TRARG1, TRIM6, TRIM9, TRPC1, TRPC4, TRPC6, TRPS1, TSHZ2, TSHZ3, TSPAN18, TSPAN2, TSPYL5, TTC28, TTLL7, TUB, TWIST1, TXLNB, UBE2E2, UBE2QL1, UCHL1, UNC5C, USP44, USP51, VASH1, VCAM1, VCAN, VEGFC, VGLL3, VIP, VSTM4, VWF, WASF3, WDFY4, WDR17, WIPF1, WNT9A, WSCD2, WWC2, WWTR1, XIRP1, YPEL4, ZBTB16, ZCCHC18, ZCCHC24, ZDHHC15, ZEB1, ZEB2, ZFHX4, ZFPM2, ZIK1, ZNF134, ZNF135, ZNF154, ZNF208, ZNF229, ZNF304, ZNF331, ZNF334, ZNF354C, ZNF365, ZNF366, ZNF385B, ZNF385D, ZNF415, ZNF418, ZNF43, ZNF454, ZNF469, ZNF471, ZNF512B, ZNF521, ZNF528, ZNF532, ZNF549, ZNF568, ZNF582, ZNF626, ZNF660, ZNF667, ZNF677, ZNF772, ZNF853, ZNF880, ZSCAN18, ZSCAN23

Column: 41467_2019_13842_MOESM4_ESM.xlsx-Sheet1-Unnamed_4
Caption: and identify representative cellular models of C1 (Supplementary Fig. 4a). The results revealed that Colo3**2**  Supplementary Data 2
Genes (387): ABCB1, ACIN1, ACTA2, ACTB, AIFM1, ALDH18A1, ALDOA, ANXA2, APRT, ARF1, ARGLU1, ATAD3A, ATP11C, ATP1A1, ATP2A1, ATP2A2, ATP2B1, ATP5F1A, ATP5F1B, ATP5F1C, ATP5PO, BLMH, BSG, BUB3, C1QBP, C4A, CAD, CANX, CAPRIN1, CAPZB, CAT, CCAR2, CCT4, CCT5, CCT6A, CCT8, CEP112, CFL1, CHCHD3, CHD3, CHD4, CKAP4, CLTC, COL1A1, COL1A2, COL3A1, COL8A2, CORO1C, CPSF6, CS, CSNK1A1L, CUL7, CYB5R3, DARS1, DBN1, DDOST, DDX17, DDX21, DDX23, DDX39B, DDX3X, DDX3Y, DDX46, DDX5, DES, DHX15, DHX9, DPM1, DYNC1H1, EEF1A1, EEF1D, EEF1G, EEF2, EFTUD2, EIF4A1, EIF4A3, EIF5A, EIF6, ELAVL1, EMD, ENO1, EPB41L2, EPRS1, ETFA, EWSR1, FASN, FIP1L1, FLNA, FLOT1, FUBP1, FUS, G3BP1, GAPDH, GART, GNAI3, GNB1, H1-1, H1-10, H1-2, H1-5, H2AC1, H2AC21, H2AC4, H2AZ2, H2BC1, H2BC3, H3-4, H4C1, HADHA, HADHB, HCFC1, HDAC1, HLA-A, HNRNPA0, HNRNPA1, HNRNPA1L2, HNRNPA2B1, HNRNPA3, HNRNPAB, HNRNPC, HNRNPCL3, HNRNPD, HNRNPDL, HNRNPF, HNRNPH1, HNRNPH2, HNRNPH3, HNRNPK, HNRNPL, HNRNPM, HNRNPR, HNRNPU, HNRNPUL1, HSD17B10, HSP90AA1, HSP90AB1, HSP90B1, HSPA1A, HSPA1L, HSPA2, HSPA5, HSPA8, HSPA9, HSPB1, HSPD1, HYOU1, IGLL5, ILF2, ILF3, IMMT, IMPDH2, INA, KDM1A, KHDRBS1, KHSRP, KIF11, KIF5B, KPNB1, LARS1, LBR, LDHA, LDHB, LMNA, LMNB1, LMNB2, LONP1, LRPPRC, LUC7L2, LUC7L3, LYZ, MATR3, MCM6, MCM9, MDH1, MDH2, MED12L, MEIKIN, MEPE, MRPS9, MT-CO2, MTCH2, MTHFD1, MYEF2, MYH10, MYH11, MYH9, MYL6B, MYO1B, MYO1C, NCCRP1, NNT, NONO, NOP2, NPM1, NUCLEOLIN, NUDT21, NUP210, PABPC1, PABPN1, PARP1, PCBP1, PCBP2, PDIA3, PDIA6, PFKM, PFN1, PFN2, PGK1, PGRMC2, PHB1, PHB2, PHGDH, PIP, PKM, PPIA, PPIAL4A, PRDX1, PRDX2, PRKDC, PRMT5, PRPF19, PRPF4, PRPF40A, PRPF6, PRPF8, PRPH, PRSS3, PSMC3, PSMC6, PTBP1, PTPN1, PUF60, RAB10, RAB1A, RAB7A, RACK1, RAN, RANBP1, RAP1A, RARS1, RBBP4, RBM14, RBM25, RBM39, RBM8A, RBMX, RCC2, RGS14, RPL10, RPL11, RPL12, RPL13, RPL14, RPL19, RPL23, RPL24, RPL26L1, RPL27, RPL28, RPL29, RPL3, RPL31, RPL34, RPL35A, RPL4, RPL6, RPL7, RPL7A, RPL8, RPL9, RPLP1, RPN1, RPN2, RPRD2, RPS11, RPS13, RPS14, RPS16, RPS18, RPS19, RPS2, RPS20, RPS24, RPS25, RPS26, RPS3, RPS3A, RPS4X, RPS5, RPS6, RPS7, RPS8, RPS9, RRAGA, RRAGC, RSL1D1, RSRC2, RUVBL2, SAFB, SAR1A, SDHA, SELENBP1, SERBP1, SERPINC1, SETSIP, SF1, SF3A1, SF3B1, SF3B2, SF3B3, SF3B6, SFPQ, SLC16A1, SLC25A3, SLC25A4, SLC25A5, SLC25A6, SLC3A2, SLC7A5, SMARCA2, SMC3, SNRNP200, SNRPD2, SNRPD3, SNRPE, SPTAN1, SRBD1, SRPRB, SRRT, SRSF1, SRSF10, SRSF2, SRSF3, SRSF4, SRSF7, SRSF9, SSR4, STRBP, STT3A, SURF4, SYCP1, SYNCRIP, TAGLN2, TARDBP, TARS2, TBR1, TFAP2D, THRAP3, TMPO, TMX1, TP63, TRA2A, TRA2B, TRIM25, TRIM28, TRMT10C, TSPYL2, TTLL12, TTN, TUBA1A, TUBA1B, TUBB, TUBB1, TUBB2A, TUBB3, TUBB4A, TUBB4B, TUFM, TUT4, U2AF2, UBA52, UBAP2L, UQCRC1, UQCRC2, VARS1, VCP, VDAC2, VIM, VPS8, WDR77, XRCC6, YBX1, YWHAB, YWHAE, YWHAG, YWHAQ, ZNF326

Column: 41467_2019_13842_MOESM4_ESM.xlsx-Sheet1-Unnamed_9
Caption: and identify representative cellular models of C1 (Supplementary Fig. 4a). The results revealed that Colo3**2**  Supplementary Data 2
Genes (964): AARS1, ABCD3, ABCE1, ABCF1, ACAA1, ACADSB, ACAT1, ACIN1, ACLY, ACP1, ACSL3, ACTA2, ACTB, ACTL6A, ADAR, ADNP, AFG3L2, AHCY, AHNAK, AIFM1, AIMP1, AKAP8, ALDH1A1, ALDH1B1, ALDOA, ALDOC, ALK, ALKBH5, ALYREF, ANAPC1, ANP32A, ANP32E, ANXA2, AP1B1, AP2A1, AP2A2, AP2B1, APRT, ARF1, ARF4, ARGLU1, ARID1A, ARID2, ASNS, ASPH, ASPRV1, ATAD3A, ATAD3B, ATG3, ATIC, ATP1A1, ATP2A1, ATP2A2, ATP2B1, ATP5F1A, ATP5F1B, ATP5F1C, ATP5PO, ATP6V1A, AZGP1, BAG2, BCAS2, BCL7A, BCL9, BCLAF1, BLMH, BLTP3B, BLVRA, BOP1, BRD7, BRIX1, BSG, BUB3, C18orf63, C1QBP, C4A, C8orf33, C9, CACTIN, CAD, CANX, CAPRIN1, CAPZA1, CAPZB, CASP8AP2, CAT, CBS, CBX3, CBX5, CCAR1, CCAR2, CCP110, CCT2, CCT3, CCT4, CCT5, CCT6A, CCT7, CCT8, CDC40, CDC5L, CDC73, CDK1, CDK11A, CDK19, CDX2, CEBPZ, CEP170, CEP97, CFAP20, CFL1, CHCHD3, CHD3, CHD4, CHERP, CKAP4, CLIC1, CLINT1, CLTA, CLTC, COIL, COLGALT1, COPA, COPB1, COPG1, CORO1C, CPSF1, CPSF2, CPSF3, CPSF6, CPSF7, CRYAB, CSDE1, CSF1R, CSNK1A1L, CSRP2, CSTF1, CSTF3, CTBP2, CTNNB1, CTNND2, CYFIP1, DARS1, DAZAP1, DBN1, DCLK2, DDOST, DDX1, DDX17, DDX18, DDX19A, DDX21, DDX23, DDX24, DDX27, DDX39A, DDX39B, DDX3X, DDX3Y, DDX46, DDX47, DDX5, DDX50, DDX51, DDX54, DDX56, DDX6, DES, DHX15, DHX30, DHX36, DHX37, DHX8, DHX9, DIDO1, DIS3, DKC1, DLST, DNAJA2, DNAJB1, DNAJC13, DNMT1, DPF2, DPM1, DRG1, DSG4, DSTN, DYNC1H1, EBNA1BP2, EEF1A1, EEF1B2, EEF1G, EEF2, EFTUD2, EIF2AK2, EIF2S1, EIF2S2, EIF2S3B, EIF3A, EIF3B, EIF3C, EIF3G, EIF3H, EIF3I, EIF4A1, EIF4A3, EIF4B, EIF4G1, EIF5A, EIF5B, EIF6, ELAVL1, ELAVL2, EMD, EML4, ENO1, ENO3, EPB41L2, EPRS1, ERLIN1, ESYT1, ETFA, ETFB, EWSR1, EXOSC10, EXOSC2, EXOSC3, EXOSC6, EXOSC7, EXOSC8, EXOSC9, FABP5, FAM120A, FAR1, FARSB, FASN, FAU, FBL, FHL1, FIP1L1, FKBP4, FLNA, FMR1, FNBP4, FTSJ3, FUBP1, FUBP3, FUS, FXR1, FYTTD1, G3BP1, G3BP2, GAPDH, GAR1, GART, GATAD2A, GEMIN5, GGCT, GMPS, GNAI1, GNB1, GNL3, GPATCH8, GRWD1, GSPT1, GTF2I, GTF3C1, GTF3C2, GTF3C3, GTF3C4, GTF3C5, GTPBP1, GTPBP4, H1-0, H1-1, H1-10, H1-2, H1-5, H2AC1, H2AC4, H2AZ2, H2BC1, H2BC3, H3-4, H3-7, H4C1, HACD3, HACL2, HADHA, HADHB, HCFC1, HDAC2, HDGFL2, HDLBP, HEPHL1, HNRNPA0, HNRNPA1, HNRNPA1L2, HNRNPA2B1, HNRNPA3, HNRNPAB, HNRNPC, HNRNPCL3, HNRNPD, HNRNPDL, HNRNPF, HNRNPH1, HNRNPH2, HNRNPH3, HNRNPK, HNRNPL, HNRNPLL, HNRNPM, HNRNPR, HNRNPU, HNRNPUL1, HNRNPUL2, HP1BP3, HRAS, HSD17B10, HSP90AA1, HSP90AB1, HSP90B1, HSPA1A, HSPA1L, HSPA2, HSPA4, HSPA5, HSPA8, HSPA9, HSPB1, HSPD1, HSPE1, HSPH1, HUWE1, HYOU1, IARS1, IDH3A, IGF2BP1, IGF2BP2, IGF2BP3, IGLL5, IK, ILF2, ILF3, IMMT, IMPDH2, INA, IPO5, IQGAP1, ITCH, JPH2, KANK1, KARS1, KCTD3, KHDRBS1, KHSRP, KIF21A, KIF2A, KIF2B, KIF5A, KIF5B, KNOP1, KPNA1, KPNA2, KPNA3, KPNB1, KRI1, KTN1, LAP3, LARP1, LARP4, LARS1, LAS1L, LBR, LDB1, LDHA, LDHB, LIMA1, LMNA, LMNB1, LMNB2, LONP1, LRPPRC, LRRC15, LRRC47, LRRC59, LSG1, LSM2, LSM3, LSM4, LUC7L, LUC7L2, LUC7L3, LYAR, LZTR1, MACROH2A1, MACROH2A2, MAD1L1, MAD2L1, MAGED2, MAK16, MAP4, MAP7D2, MATR3, MBD3, MCM4, MCM6, MCM7, MDH2, MED1, MED11, MED12, MED13L, MED14, MED15, MED16, MED17, MED21, MED23, MED24, MED4, MED6, MED8, MGST3, MOV10, MRPL22, MRPL54, MRPS10, MRPS16, MRPS18B, MRPS22, MRPS23, MRPS31, MRPS7, MRPS9, MSH2, MSH6, MTDH, MTPN, MTREX, MYBBP1A, MYEF2, MYH10, MYH11, MYH9, MYL12A, MYL6B, MYO1C, MYO1D, NAP1L1, NAT10, NCBP1, NCBP2, NCBP3, NIP7, NKRF, NOC2L, NOC3L, NOL6, NOL9, NONO, NOP2, NOP56, NOP58, NPAT, NPLOC4, NPM1, NSA2, NSUN2, NTPCR, NUCLEOLIN, NUDT21, NUFIP2, NUMA1, NUP107, NUP133, NUP153, NUP155, NUP160, NUP205, NUP210, NUP35, NUP50, NUP54, NUP62, NUP98, NXF1, OGDH, OLFML2B, OSBPL8, OXSR1, P4HB, PA2G4, PABPC1, PABPC4, PABPC4L, PABPN1, PAF1, PAICS, PAMR1, PARP1, PBRM1, PCBP1, PCBP2, PCM1, PCMT1, PCNT, PDCD11, PDHB, PDIA3, PDIA6, PELP1, PES1, PFKL, PFKM, PFKP, PFN1, PGAM5, PGBD1, PGK1, PHB1, PHB2, PHF10, PHF5A, PHF6, PHGDH, PHRF1, PIK3C2A, PIP, PKM, PKP2, PKP3, PKP4, PLOD1, PLP2, PLRG1, PNN, PNO1, POGZ, POLDIP3, POLR1G, POLR2A, POLR2B, POLR2C, POLR2H, POP1, PPA2, PPAN, PPIA, PPIAL4A, PPID, PPIE, PPIG, PPIH, PPP1CA, PPP1CC, PPP1R10, PPP2CA, PPP2R2A, PPP3CA, PRDX1, PRDX2, PRDX5, PRDX6, PRKDC, PRMT5, PRP4K, PRPF19, PRPF3, PRPF31, PRPF4, PRPF40A, PRPF6, PRPF8, PRPH, PRRC2A, PRRC2C, PRSS3, PSIP1, PSMB5, PSMC1, PSMC2, PSMC3, PSMC6, PSMD11, PSMD14, PSMD2, PSMD3, PSPC1, PTBP1, PTCD3, PTDSS1, PTGES3, PTPN1, PUF60, PUM3, PURA, PURB, PWP2, PYGO1, PYGO2, RAB10, RAB1A, RAB5A, RAB5C, RAB7A, RACK1, RAD21, RAD50, RAE1, RALY, RAN, RANBP1, RANBP2, RAP1A, RAP2A, RAP2B, RARS1, RBBP4, RBBP5, RBM10, RBM14, RBM15, RBM17, RBM25, RBM28, RBM33, RBM34, RBM39, RBM4, RBM4B, RBM8A, RBMX, RBMXL1, RCC2, RCN1, RFC2, RFC4, RHOG, RING1, RNH1, RNPS1, RPA1, RPF2, RPL10, RPL10A, RPL11, RPL12, RPL13, RPL13A, RPL14, RPL15, RPL17, RPL18, RPL18A, RPL19, RPL21, RPL22, RPL23, RPL23A, RPL24, RPL26, RPL26L1, RPL27, RPL27A, RPL28, RPL29, RPL3, RPL30, RPL31, RPL32, RPL34, RPL35, RPL35A, RPL36A, RPL37A, RPL38, RPL4, RPL5, RPL6, RPL7, RPL7A, RPL8, RPL9, RPLP0, RPLP1, RPLP2, RPN1, RPN2, RPRD1A, RPRD1B, RPRD2, RPS11, RPS12, RPS13, RPS14, RPS15A, RPS16, RPS17, RPS18, RPS2, RPS20, RPS21, RPS23, RPS24, RPS25, RPS26, RPS27L, RPS28, RPS3, RPS3A, RPS4X, RPS5, RPS6, RPS7, RPS8, RPS9, RPSA, RRAGC, RRBP1, RRM1, RRP1, RRP12, RRP15, RRP1B, RRP9, RRS1, RSL1D1, RSRC2, RTCB, RTRAF, RUVBL1, RUVBL2, SAFB, SAFB2, SAP18, SAP30BP, SART1, SCAF1, SCAF11, SCAF4, SCAF8, SDHA, SEC13, SEC23A, SEC24C, SEC63, SELENBP1, SERBP1, SERPINB6, SERPINC1, SF1, SF3A1, SF3A3, SF3B1, SF3B2, SF3B3, SF3B4, SF3B5, SF3B6, SFN, SFPQ, SHMT2, SIN3A, SLC1A5, SLC25A10, SLC25A11, SLC25A22, SLC25A3, SLC25A4, SLC25A5, SLC25A6, SLC27A2, SLC3A2, SLTM, SMAD2, SMARCA2, SMARCA4, SMARCA5, SMARCB1, SMARCC1, SMARCC2, SMARCD1, SMARCD2, SMARCE1, SMC1A, SMC2, SMC3, SMC4, SMCHD1, SMN1, SMNDC1, SMU1, SND1, SNRNP200, SNRNP27, SNRNP40, SNRNP70, SNRPA1, SNRPB, SNRPB2, SNRPD1, SNRPD2, SNRPD3, SNRPE, SNRPF, SNU13, SNW1, SON, SPTAN1, SREK1, SRM, SRP68, SRPK2, SRPRB, SRRM1, SRRM2, SRRT, SRSF1, SRSF10, SRSF11, SRSF2, SRSF3, SRSF4, SRSF5, SRSF6, SRSF7, SRSF9, SS18, SSB, SSBP1, SSBP2, SSBP3, SSR4, STAU1, STOML2, STON2, STRAP, STRBP, STT3A, SUGP2, SUPT16H, SUPT5H, SUPT6H, SURF6, SYMPK, SYNCRIP, TAF15, TAGLN2, TARDBP, TARS2, TBC1D10C, TBL2, TBR1, TCOF1, TCP1, TDRD3, TECR, TENT4B, TERF2, TERF2IP, TEX10, TFG, TFIP11, THOC1, THOC2, THOC6, THRAP3, TIMM50, TMEM33, TMPO, TOMM20, TOP2B, TPI1, TPPP3, TPR, TRA2A, TRA2B, TRIM21, TRIM25, TRIM26, TRIM28, TSLIG3A, TSLIG3B, TSPYL2, TTC21B, TTLL12, TTR, TUBA1A, TUBA1B, TUBA4A, TUBAL3, TUBB, TUBB1, TUBB2A, TUBB3, TUBB4A, TUBB4B, TUFM, TXN, U2AF1, U2AF2, U2SURP, UBA1, UBA52, UBQLN2, UBXN7, UPF1, UQCRC2, USP10, USP39, USP5, USP7, UTP14A, UTP20, VAPA, VAPB, VARS1, VCP, VDAC1, VDAC2, VIM, VIRMA, VSIG8, VSTM4, WDR18, WDR33, WDR36, WDR5, WDR77, WDR82, WTAP, XPO1, XRCC5, XRCC6, XRN2, YARS1, YARS2, YBX1, YBX3, YLPM1, YTHDC1, YWHAB, YWHAE, YWHAG, YWHAH, YWHAQ, YWHAZ, ZC3H11A, ZC3H13, ZC3H14, ZC3H15, ZC3H18, ZCCHC3, ZFR, ZMYND8, ZNF207, ZNF326, ZNF512, ZNF562, ZNF638, ZNF687, ZRANB2
